Paper: PMC10025430
Source: Rummagene, which extracts columns of genes from supplementary tables. Genes are given as human symbols even where the study used another organism, and not in the table's order.

Column: supplementary_table_1-3_bbad067.xlsx-Table_S2-Unnamed_1
Caption: input genes for WGCNA. In the WGCNA workflow, the best-fit soft threshold was 6 (**Supplementary Figure S1A**)  Click here for additional data file
Genes (16): ADORA2A, CCL5, CCR2, CD40, GZMB, HLA-A, HLA-DRB1, HLA-E, ICOSLG, IL10, LAG3, LYST, TGFBI, TNFRSF18, VEGFA, ZAP70

Column: supplementary_table_1-3_bbad067.xlsx-Table_S2-Unnamed_2
Caption: input genes for WGCNA. In the WGCNA workflow, the best-fit soft threshold was 6 (**Supplementary Figure S1A**)  Click here for additional data file
Genes (17): AXIN2, BTLA, CCL5, CCR5, CD27, CD40LG, GZMH, HLA-B, HLA-DQA1, HLA-E, HLA-F, IDO1, IL10RA, IL4I1, PRF1, PTPRC, TNFRSF25

Column: supplementary_table_1-3_bbad067.xlsx-Table_S2-Unnamed_3
Caption: input genes for WGCNA. In the WGCNA workflow, the best-fit soft threshold was 6 (**Supplementary Figure S1A**)  Click here for additional data file
Genes (17): ACP5, CCR7, CD160, CD274, CD3D, CD44, GZMK, HAVCR2, HLA-C, HLA-DQA2, HLA-G, IDO1, IDO2, IL2, TIGIT, TNFRSF8, TSC1

Column: supplementary_table_1-3_bbad067.xlsx-Table_S2-Unnamed_4
Caption: input genes for WGCNA. In the WGCNA workflow, the best-fit soft threshold was 6 (**Supplementary Figure S1A**)  Click here for additional data file
Genes (17): CCL2, CCL4L2, CD200, CD276, CD3E, CD48, DKK4, HFE, HLA-DMA, HLA-DQB1, IL23A, KIR3DL1, LAG3, LUM, SIRPG, TNFRSF9, TNFSF15

Column: supplementary_table_1-3_bbad067.xlsx-Table_S2-Unnamed_5
Caption: input genes for WGCNA. In the WGCNA workflow, the best-fit soft threshold was 6 (**Supplementary Figure S1A**)  Click here for additional data file
Genes (13): CARD16, CCL5, CD200R1, CD3G, CD70, CD8A, HLA-DMB, HLA-DQB2, IL6, LAG3, NKD1, NKG7, PDCD1

Column: supplementary_table_1-3_bbad067.xlsx-Table_S2-Unnamed_6
Caption: input genes for WGCNA. In the WGCNA workflow, the best-fit soft threshold was 6 (**Supplementary Figure S1A**)  Click here for additional data file
Genes (13): CCL17, CCL3, CD244, CD80, CMKLR1, CST7, HLA-DOA, HLA-DRA, IL6ST, KLRD1, LAIR1, LGR5, PDCD1LG2

Column: supplementary_table_1-3_bbad067.xlsx-Table_S2-Unnamed_7
Caption: input genes for WGCNA. In the WGCNA workflow, the best-fit soft threshold was 6 (**Supplementary Figure S1A**)  Click here for additional data file
Genes (12): CCL4, CD27, CD86, CXCL13, CXCL9, CXCR4, HLA-DOB, HLA-DRB1, IFNAR1, LGALS9, PSMB10, PTMS

Column: supplementary_table_1-3_bbad067.xlsx-Table_S2-Unnamed_8
Caption: input genes for WGCNA. In the WGCNA workflow, the best-fit soft threshold was 6 (**Supplementary Figure S1A**)  Click here for additional data file
Genes (11): ACP5, CD274, CTLA4, CXCL9, CXCR6, HLA-DPA1, HLA-DRB5, IFNG, STAT1, TIGIT, TUBA4A

Column: supplementary_table_1-3_bbad067.xlsx-Table_S2-Unnamed_9
Caption: input genes for WGCNA. In the WGCNA workflow, the best-fit soft threshold was 6 (**Supplementary Figure S1A**)  Click here for additional data file
Genes (9): CD28, CD74, CXCL10, GZMA, HLA-DPB1, HLA-DQA1, ICOS, TIGIT, TMIGD2
